Gene lists read by software from the paper's tables and supplementary files (Rummagene). Names were converted to human gene symbols, whatever the organism studied; row order is not kept.

Genes (24): ADIRF, NBPF6, LGI4, LCN2, KCNJ13, DMP1, PALMD, SLC45A2, SLC7A14, GFAP, CADM3, TRPM1, HLA-B, EDNRB, UCP2, PLP1, A2M, HLA-A, PMEL, DCT, RAB38, TYR, CLSTN3, MYH6
Column: 12915_2016_273_MOESM4_ESM.docx-1-Gene_Name

Genes (33): TFEB, KIT, VIM, S100A16, S100A10, S100A12, S100PBP, TFE3, S100B, TUBB3, PROM1, MRAP2, NGFR, ABCG2, S100A2, TFEC, KCNJ10, MAGEH1, S100A11, S100A14, PWWP3B, SOX9, ABCB5, NES, MAGEF1, S100A9, MCAM, POMC, S100G, MREG, S100A6, S100A8, MAGED1
Column: 12915_2016_273_MOESM4_ESM.docx-2-Gene_Name

Genes (15): SOX17, SOX4, SOX5, SOX3, SOX11, SOX12, SOX6, SOX15, SOX10, SOX7, SOX9, SOX14, SOX2, SOX13, SOX30
Column: 12915_2016_273_MOESM4_ESM.docx-4-Gene_Name

Paper: PMC4922063
